Paper: PMC2258436
Gene lists read by software from the paper's tables and supplementary files (Rummagene). Names were converted to human gene symbols, whatever the organism studied; row order is not kept.

Column: pone.0001798.s005.xls-Sheet1-Symbol
Caption: mitochondrial genes showed a red/green ratio greater than 2 and are listed in Supplementary **Table S3**  Nuclear encoded genes involved in mitochondrial biogenesis whose promoters were occupied by Myc.(0.03 MB XLS)  Click here for additional data file
Genes (100): ABCB6, ABCB8, ACAA2, ACADVL, ACBD3, ACO2, AK2, AMACR, AP2M1, ARG2, ATP5F1B, ATP5F1C, ATP5MC3, BCKDHA, BCS1L, C1QBP, CISD1, COX10, COX11, COX5B, COX7B, COXFA4, CS, CYB5B, DNAJA3, GOT2, GSR, GSTZ1, HADH, HAX1, HCCS, IDH3G, IMMT, KARS1, KGD4, LYRM2, MDH2, ME2, MGST1, MIPEP, MRPL18, MRPL27, MRPL3, MRPL32, MRPL34, MRPL40, MRPL43, MRPL46, MRPL48, MRPL49, MRPL51, MRPS10, MRPS14, MRPS16, MRPS18B, MRPS18C, MRPS2, MRPS21, MRPS23, MRPS30, MTHFD1, NDUFA1, NDUFA3, NDUFA6, NDUFB2, NDUFB7, NDUFB9, NDUFC1, NDUFS1, NDUFS5, NDUFV1, NFS1, OPA1, OPA3, PDK4, PHB1, PHB2, PINK1, POLG, POLG2, PPIF, PPP2CA, ROMO1, SAMM50, SCO2, SDHA, SELENOW, SSBP1, SUPV3L1, TIMM10B, TIMM17B, TIMM22, TIMM44, TIMM8A, TIMM8B, TOMM70, UQCRB, UQCRC2, VAMP1, WARS2

Column: pone.0001798.s003.xls-Sheet1-Symbol
Caption: each of these studies used different cell lines and different experimental platforms (see Supplementary **Table S1**)  List of 1469 Myc direct target genes identified in this work, and overlap with previously identified targets from global ChIP studies. The occurrence of the consensus motif CACGTG among target promoters is also indicated.(0.19 MB XLS)  Click here for additional data file
Genes (1158): AAMP, AAR2, AATF, ABCB6, ABCB8, ABCC5, ABHD17B, ABHD2, ABT1, ACAA2, ACADVL, ACBD3, ACBD6, ACO2, ACOX3, ACP2, ACTN4, ACTR5, ADAM15, ADGRL4, ADISSP, ADK, ADO, ADRA2A, AGA, AGGF1, AHCY, AHSA1, AIMP1, AIMP2, AIP, AK2, AKAP8L, AKIRIN2, AKR1A1, ALCAM, ALDH3A1, ALDH3B1, ALDH7A1, ALDOA, ALG1, ALG2, ALG3, ALG8, ALOX12, ALOXE3, AMACR, ANAPC1, ANAPC10, ANK1, ANKMY1, ANKRA2, ANP32E, AP1M1, AP2B1, AP2M1, AP3M1, AP4B1, APAF1, APBB3, APEH, APEX1, APP, APRT, ARF3, ARFRP1, ARG2, ARHGDIA, ARHGEF7, ARID4A, ARIH1, ARL1, ARL2, ARL6, ARPC1A, ARPC1B, ARPC3, ARPC5L, ASH2L, ASNS, ATAT1, ATF2, ATF4, ATIC, ATP5F1B, ATP5F1C, ATP5MC3, ATP5MK, ATP6AP1, ATP6V1B2, ATP6V1C1, ATP6V1F, ATP6V1G1, ATP6V1H, ATXN2, AUP1, AVPI1, B3GAT3, BAG4, BAG5, BAZ1B, BCAP29, BCKDHA, BCLAF1, BCS1L, BIN1, BIRC5, BLM, BLMH, BLOC1S6, BNIP1, BORCS5, BRF2, BRMS1L, BST2, BTBD1, BTBD7, BTD, BTF3, BTG2, BTG3, BTRC, BUB1B, BUB3, BUD23, BYSL, BZW2, C11orf24, C1QBP, C7orf25, CACNG4, CACYBP, CAD, CALD1, CALM1, CALU, CAMLG, CAP1, CAPN5, CAPNS1, CASP6, CASP8AP2, CAT, CBLL1, CBX5, CCDC82, CCM2, CCN1, CCNA1, CCNA2, CCNB1, CCNE2, CCNL1, CCNT1, CCT6A, CCT8, CDC23, CDC25A, CDC25C, CDC37L1, CDC42, CDC42SE1, CDC50A, CDC7, CDCA3, CDCA8, CDK4, CDK5, CDK5RAP3, CDK6, CDKN1A, CEBPZ, CELSR3, CENPA, CFL1, CFL2, CHCHD5, CHSY1, CIZ1, CKS2, CLCN3, CLDN4, CLGN, CLIC1, CLK1, CLNS1A, CNNM1, CNPY2, COA3, COASY, COG2, COL12A1, COMT, COPB2, COPS7A, COQ4, CORO1C, CORO6, COX10, COX11, COX5B, COX7B, COXFA4, CPD, CPSF4, CREB3, CREBL2, CS, CSTF1, CSTF2, CSTF2T, CSTF3, CUL7, CWC15, CYB561D2, CYP1B1, CYP51A1, DAG1, DCBLD2, DCK, DCLRE1B, DCLRE1C, DCP1A, DCPH1, DCPS, DDB1, DDX1, DDX20, DDX21, DDX23, DDX28, DDX31, DDX46, DDX56, DEPTOR, DERA, DERL1, DHCR24, DHDDS, DHPS, DHX15, DHX38, DKKL1, DNAJA3, DNAJB12, DNAJC30, DNM1L, DNPH1, DPAGT1, DPM2, DRG1, DRG2, DTX3L, DUSP12, DUSP2, DUSP23, ECHDC1, EED, EEF1B2, EFNB1, EIF2B4, EIF2S1, EIF2S2, EIF3E, EIF3L, EIF4A2, EIF4E, EIF4E2, EIF5, EIF6, ELAC2, ELK1, ELOA, ELOVL5, ELP2, EMP3, ENSA, EPM2AIP1, ERAP1, ERBB3, ERCC5, ERCC8, EREG, ETS2, EXO1, EXOSC3, EXOSC5, FAABTP, FABP5, FADD, FAM3C, FAM50B, FAM53C, FANCD2, FANCF, FARSB, FAU, FBN1, FBXO22, FBXO28, FBXO4, FBXO5, FBXO8, FBXW2, FEN1, FIGNL1, FNTA, FOXD1, FOXQ1, FRAT1, FRG1, FSCN1, FUBP1, FUCA2, FUT1, FUT2, FUT4, FXYD2, FZD1, FZD7, FZD8, G6PD, GABPB2, GATA2, GCFC2, GCHFR, GCLM, GDA, GDAP2, GEMIN4, GGA2, GLT8D1, GM2A, GMDS, GMFB, GMIP, GMPR2, GMPS, GNB2, GNG5, GNL1, GNL3L, GOLGA1, GOLGA5, GOSR2, GOT1, GOT2, GP5, GPALPP1, GPATCH2L, GPHN, GPX1, GRHPR, GRK4, GRWD1, GSPT1, GSR, GSS, GSTZ1, GTF2H1, GTF2H3, GTF3A, GTF3C6, GTPBP1, GTPBP4, GTSE1, GUK1, H2AC14, H2AC17, H2AC25, H2AC6, H2BC12, H2BC13, H2BC14, H3C4, H3C6, H3C8, H4C12, H4C2, H4C8, HACL2, HAX1, HBP1, HCCS, HDHD2, HDHD5, HEBP2, HERC5, HERPUD1, HEXA, HGFAC, HLA-F, HMGB2, HMGCR, HNRNPA1, HNRNPA2B1, HNRNPAB, HNRNPDL, HNRNPH3, HNRNPU, HOOK2, HOXA5, HOXD9, HPCAL1, HPS6, HSF2BP, HSPA13, HSPA1B, HSPA4L, HSPA5, HSPH1, HYPK, IARS1, ID1, IDE, IDH3G, IER5, IFNAR1, IFRD1, IFT54, IGBP1, IGFBP1, IKBKE, IL15, IL15RA, IL1RAP, ILK, IMMT, IMPACT, IMPDH1, IPO13, IQCC, IQSEC1, IRF1, IRF9, ITGA2, ITGAV, ITGB2, ITGB3BP, ITPKC, JARID2, JKAMP, JPH2, JPT1, KARS1, KAT5, KAT7, KAZALD1, KBTBD4, KCNH4, KCNJ2, KCNK5, KCNQ5, KDSR, KGD4, KHDC4, KIF22, KIF9, KLHDC4, KLHL18, KNL1, KPNB1, KPTN, KRT7, L3MBTL1, LAMTOR2, LAMTOR5, LAPTM4A, LAPTM4B, LARS2, LCN2, LDHA, LIN7C, LMNA, LNPEP, LRCH4, LRIG2, LRP6, LSM1, LSM3, LSM4, LTA4H, LUC7L2, LUC7L3, LYAR, LYPLA2, LZTFL1, MACROD1, MAD2L1, MADD, MAGEF1, MAK16, MAN1B1, MAP1B, MAP3K14, MAP3K5, MAP4K5, MAPK7, MARK3, MBD4, MBTPS1, MCM3, MCM8, MCOLN1, MCOLN3, MDH2, ME2, MED15, MED22, MEIS1, METAP2, METTL1, METTL13, METTL3, MGST1, MICU1, MIF, MIPEP, MIS12, MIS18BP1, MLH1, MLNR, MMP11, MMP15, MMP23B, MNT, MOB4, MOGAT1, MOV10, MPDU1, MPHOSPH6, MPV17, MRM2, MRM3, MRPL18, MRPL27, MRPL3, MRPL32, MRPL33, MRPL34, MRPL40, MRPL43, MRPL46, MRPL48, MRPL49, MRPL51, MRPL57, MRPL58, MRPS10, MRPS14, MRPS16, MRPS18B, MRPS18C, MRPS2, MRPS21, MRPS23, MRPS30, MRTFA, MSH2, MST1R, MT2A, MTF1, MTHFD1, MTHFS, MTMR12, MTRF1L, MUTYH, MVK, MYG1, MYH9, MYLIP, MYO19, NAA15, NACA, NAGK, NAMPT, NAP1L1, NAPA, NARF, NAV2, NCBP2, NCK1, NCOA3, NCOA5, NCOR1, NDRG1, NDUFA1, NDUFA3, NDUFA6, NDUFB2, NDUFB7, NDUFB9, NDUFC1, NDUFS1, NDUFS5, NDUFV1, NECAP1, NEDD8, NEK9, NEURL2, NFE2L3, NFS1, NFYA, NFYC, NHP2, NID2, NIT1, NME1, NOAZFP, NOG, NOL7, NOLC1, NOP10, NOP16, NOP56, NPAT, NPPC, NPRL2, NQO1, NR1D1, NR4A1, NRAS, NRDC, NRF1, NSUN5, NTN3, NTSR1, NUDT2, NUDT5, NUDT6, NUFIP1, NUP50, NUP54, NUP62, NUP98, NUSAP1, OAS3, ODF2, OFD1, OLIG2, OPA1, OPA3, ORC5, ORMDL1, ORMDL2, OSGEP, OSGEPL1, OSMR, OTUB1, P2RY2, P3H1, P3H2, P3H4, PAFAH2, PAICS, PAIP2, PAK1IP1, PAPOLA, PARP3, PARP9, PCGF1, PCIF1, PCNP, PCYT1A, PDCD10, PDCD2, PDCL3, PDE1B, PDE6D, PDK4, PDS5B, PEX12, PEX13, PEX16, PEX26, PEX6, PFDN4, PGAP1, PGK1, PGM2, PGM3, PHB1, PHC3, PHLDA1, PHLDA2, PIGC, PIGH, PIK3R3, PINK1, PITPNB, PJA2, PLAGL2, PLEKHA8, PLEKHF2, PLK1, PLK2, PLK3, PLP2, PLPBP, PLS3, PLXNB3, PMM2, PMS1, PMVK, PNN, PNPO, POGLUT2, POLD1, POLE3, POLG, POLG2, POLH, POLR1C, POLR2B, POLR3A, POLR3E, POLR3F, PPAN, PPAT, PPEF1, PPFIBP1, PPHLN1, PPIF, PPIL1, PPM1G, PPP1R10, PPP1R15B, PPP1R3B, PPP1R3D, PPP2CA, PPP2R5D, PPP3CC, PPP5C, PRCP, PRICKLE4, PRKAB1, PRKAB2, PRKRA, PRKRIP1, PRMT7, PRPF18, PRPF4, PRR3, PSAT1, PSMA1, PSMA4, PSMC4, PSMD10, PSMD12, PSMD14, PSMD5, PSMD7, PSMD8, PSMD9, PSME3, PSME3IP1, PSMG1, PTDSS1, PTER, PTGES2, PTMA, PTPN1, PTPN18, PTPN4, PTPRG, PTS, PTTG1IP, PURB, PWP1, PYGL, QPCTL, QRSL1, QTRT1, RAB11A, RAB11FIP2, RAB18, RAB30, RAB33B, RAB3A, RAB8A, RABAC1, RABGGTA, RABL2B, RACK1, RAD23B, RAD50, RAD51, RAD54L, RAD9A, RARS1, RASIP1, RBAK, RBBP4, RBKS, RBL1, RBL2, RBM10, RBM15, RBM18, RBM28, RBM6, RBM7, RCL1, RERG, REV3L, RFC5, RFT1, RHEB, RHOBTB3, RHOF, RIDA, RIN1, RIOK1, RIPK2, RMC1, RNASE4, RNF138, RNF14, RNF40, RNF44, RNF5, RNGTT, ROMO1, ROR2, RPA2, RPGR, RPL10A, RPL12, RPL13, RPL14, RPL15, RPL18A, RPL19, RPL24, RPL26, RPL27A, RPL28, RPL30, RPL31, RPL32, RPL36A, RPL37, RPL37A, RPL38, RPL39, RPL41, RPL5, RPL6, RPLP1, RPP38, RPRD1B, RPS14, RPS16, RPS18, RPS19, RPS20, RPS21, RPS27, RPS27A, RPS27L, RPS3, RPS3A, RPS5, RPS6, RPS6KA5, RPS6KB1, RPS6KC1, RRAGA, RRAS, RSL24D1, RSPH3, RSU1, RTF2, RTL8C, RUVBL1, RUVBL2, S100A10, SAE1, SAMHD1, SAP18, SARS2, SAXO6, SCAMP1, SCLY, SCNM1, SCO2, SDCBP, SDF2, SDHA, SDHAF3, SEC23IP, SEC24D, SEC61B, SEC61G, SECISBP2, SELENOW, SEMA3B, SERPINB8, SERTAD1, SETMAR, SF3A3, SF3B4, SF3B5, SFSWAP, SGPL1, SH2D3A, SHMT1, SIGMAR1, SIX2, SKP2, SLC12A2, SLC12A9, SLC16A1, SLC22A4, SLC25A51, SLC2A4, SLC30A1, SLC30A10, SLC30A5, SLC30A7, SLC35A3, SLC35A5, SLC35B1, SLC35D1, SLC35G2, SLC38A1, SLC39A9, SLC3A2, SLC40A1, SLC5A6, SLC7A11, SLITRK3, SMAD1, SMAD4, SMAP1, SMARCC1, SMARCE1, SMPD2, SNAPC1, SNAPC3, SNRNP70, SNRPD1, SNRPD2, SNRPD3, SNRPE, SNRPG, SNX17, SNX3, SNX5, SOD1, SORD, SOX4, SPATA1, SPATA2, SPCS3, SPPL2A, SRC, SRP19, SRP54, SRP68, SRPRA, SRSF1, SRSF11, SRSF2, SRSF7, SSBP1, STAM, STAM2, STARD3, STAT1, STAT6, STC2, STK24, STK32B, STRAP, STX11, STX18, STX8, SUPT4H1, SUPT5H, SUPV3L1, SUV39H2, SYNJ1, TADA3, TAF2, TAGLN, TAGLN2, TAPBPL, TARBP1, TARS1, TATDN1, TBL1Y, TBL3, TCERG1, TCTA, TDG, TDP1, TDRD3, TFIP11, TFPT, TGFB2, THAP1, THAP7, THRB, TIMM10B, TIMM17B, TIMM21, TIMM22, TIMM44, TIMM8A, TIMM8B, TIMMDC1, TM9SF2, TM9SF4, TMEM230, TMEM243, TMEM245, TMEM25, TMEM258, TMEM59L, TMPO, TNFRSF17, TNFRSF1A, TNFRSF21, TNFSF9, TNKS2, TNPO1, TOE1, TOMM70, TOP1, TOPBP1, TOR2A, TPD52L1, TPP2, TPT1, TRAPPC3, TRAPPC4, TREX1, TRIB1, TRIM4, TRIM52, TRIM9, TRIP11, TRIP13, TRMO, TRMT11, TRPA1, TRRAP, TSG101, TSNAX, TTC4, TTF2, TTPAL, TUBA4B, TUBE1, TUBG1, TUBGCP3, TUBGCP6, TUSC2, TUSC3, TXNDC15, TXNDC17, TXNDC9, TXNIP, U2AF1, U2AF2, UBA52, UBE2H, UBE2V2, UBL5, UBQLN1, UCHL5, UGDH, ULBP1, ULBP3, UMPS, UNC93B1, UQCC1, UQCRB, UQCRC2, UROS, USE1, USP15, USP30, USP36, USP5, USP8, UTP14A, UTP3, VAMP1, VAPA, VIPAS39, VPS18, VPS26C, VPS29, VPS33A, VPS35, VPS4B, VPS52, VRK2, VRK3, WARS2, WASL, WBP4, WDFY2, WDHD1, WDR12, WDR13, WDR37, WDR87, WTAP, XBP1, XPA, XRCC3, XRCC5, YEATS4, YWHAB, YWHAE, ZBED3, ZBTB37, ZC2HC1C, ZCCHC4, ZFP37, ZFP64, ZFP69B, ZKSCAN8, ZMPSTE24, ZNF133, ZNF142, ZNF148, ZNF155, ZNF165, ZNF207, ZNF224, ZNF225, ZNF235, ZNF263, ZNF264, ZNF281, ZNF300, ZNF317, ZNF324, ZNF331, ZNF397, ZNF410, ZNF430, ZNF442, ZNF443, ZNF576, ZNF581, ZNF589, ZNF593, ZNF639, ZNF644, ZNF655, ZNRD2, ZSCAN12, ZSWIM3
